Paper: PMC8891542
Gene lists read by software from the paper's tables and supplementary files (Rummagene). Names were converted to human gene symbols, whatever the organism studied; row order is not kept.

Column: fcvm-09-826630.nxml--Unnamed_0
Caption: receptors (RLRs), NOD-like receptors (NLRs), and receptors for IL-2, IL-17, IFN, and TGF-β (33–37) (**Table 1**)  TRAFs-associated receptor and ligand pairsReceptorTNFR2CD40p75RANKTACITLR2TLR3TLR4TLR7TLR9NOD1NOD2RIG-IIFNλR1,TβRI, TβRIIIL-1RIL-2RIL-17RTroy
Genes (11): CD40, EDA2R, TLR3, TLR4, TNFRSF11A, TNFRSF14, TNFRSF17, TNFRSF18, TNFRSF1A, TNFRSF1B, TNFRSF4

Column: fcvm-09-826630.nxml--Unnamed_2
Genes (16): CD27, CD40, IFNAR1, IL6R, NOD1, NOD2, RIGI, TNFRSF11A, TNFRSF13B, TNFRSF14, TNFRSF17, TNFRSF18, TNFRSF1A, TNFRSF1B, TNFRSF4, TNFRSF8

Column: fcvm-09-826630.nxml--Unnamed_4
Genes (15): CD27, CD40, IL6R, NOD1, RIGI, TLR3, TLR4, TLR7, TLR9, TNFRSF11A, TNFRSF14, TNFRSF17, TNFRSF18, TNFRSF1B, TNFRSF4

Column: fcvm-09-826630.nxml--Unnamed_6
Genes (12): CD27, CD40, IL6R, NOD1, NOD2, RIGI, TNFRSF11A, TNFRSF13B, TNFRSF14, TNFRSF1A, TNFRSF1B, TNFRSF4

Column: fcvm-09-826630.nxml--Unnamed_8
Genes (12): CD40, NOD1, NOD2, RIGI, TLR2, TLR3, TLR4, TLR7, TLR9, TNFRSF11A, TNFRSF13B, TNFRSF1B
